Source: Rummagene, which extracts columns of genes from supplementary tables. Genes are given as human symbols even where the study used another organism, and not in the table's order.

Genes (14): TBC1D23, CASK, EXOSC8, PCLO, CLP1, MINPP1, SEPSECS, EXOSC3, TSEN2, CHMP1A, RARS2, AMPD2, HEATR5B, TSEN54
Column: 12311_2024_1690_MOESM1_ESM.xlsx-Sayfa1-GENES

Genes (12): RARS2, AMPD2, TBC1D23, MINPP1, TOE1, TSEN2, TSEN54, EXOSC8, SEPSECS, EXOSC3, PCLO, CHMP1A
Column: 12311_2024_1690_MOESM1_ESM.xlsx-Sayfa1-PCH_Subtype

Paper: PMC11489189
